Paper: PMC2268669
Source: Rummagene, which extracts columns of genes from supplementary tables. Genes are given as human symbols even where the study used another organism, and not in the table's order.

Column: 1471-2148-8-42.nxml--Nickname
Caption: members; IPAF, the MHC class II transactivator (CIITA) and neuronal apoptosis inhibitory protein (NAIP) [**1**]  Human NLR sequences used for analysesCLR7.1CLR16.3CLR16.2CLR16.1CLR11.3CLR17.1CLR19.9CLR1.1CLR19.5CLR19.8CLR11.4CLR19.4CLR19.2CLR19.1CLR11.1CLR19.6CLR19.3CLR19.7CLR11.2CLR2.1CLR5.1none
Genes (21): NAIP NLRP3 NOD1 NLRP5 NLRC5 NLRP9 NLRP8 NLRP12 NLRP11 NLRP4 NLRC4 NLRP7 NLRP14 NLRP2 NOD2 NLRP6 NLRC3 NLRP13 CIITA NLRP1 NLRP10

Column: 1471-2148-8-42.nxml--HGNC_approved_symbol; 1471-2148-8-42.nxml--NLR_designation
Genes (22): NLRP8 NLRP3 NLRC4 NLRP13 NLRP10 NLRC5 CIITA NOD1 NLRP11 NLRP1 NLRX1 NLRP6 NLRP4 NOD2 NAIP NLRP12 NLRP14 NLRP2 NLRP9 NLRC3 NLRP7 NLRP5

Column: 1471-2148-8-42.nxml--CLR_designation
Genes (20): NLRP3 NLRP11 NLRP10 NLRP13 NLRP5 NLRC4 NLRC5 NLRP9 NOD2 NLRP4 NLRP1 NLRC3 NLRX1 NOD1 NLRP6 NLRP2 NLRP8 NLRP12 NLRP7 NLRP14
